Paper: PMC8290361
Source: Rummagene, which extracts columns of genes from supplementary tables. Genes are given as human symbols even where the study used another organism, and not in the table's order.

Column: fcell-09-700061.nxml--GD
Caption: from the case studies mentioned above; top related genes with diseases are shown in **Table 3**  Top 5 related genes with four diseasesRBM14miR-1307CMKLR1AKT3GCGR
Genes (5): CXCL16 CCL27 BECN1 PROX1 PTX3
